Gene lists read by software from the paper's tables and supplementary files (Rummagene). Names were converted to human gene symbols, whatever the organism studied; row order is not kept.

Genes (14): ADCY4, CCL4, CCL5, CCR5, CD2, CTLA4, CXCL10, CXCL9, CXCR3, GRM5, IL6, NTS, PRF1, PTPRC
Column: ol-20-01-0308.nxml--A_immune_scores
Caption: five hub genes based on stromal scores were significantly associated with overall survival rate (**Table I**)  List of hub genes that are significantly associated with overall survival rate of patients with renal cell carcinomaHub genesCTLA4CCL5CXCL9CXCR3CD2PRF1CCL4CXCL10CCR5PTPRCB, stromal scoresIL6NTSGRM5ADCY4

Paper: PMC7285855
